Source: Rummagene, which extracts columns of genes from supplementary tables. Genes are given as human symbols even where the study used another organism, and not in the table's order.

Genes (19): TM7SF2, MSMO1, PMVK, CYP51A1, FDFT1, NSDHL, MVK, SQLE, LBR, DHCR24, EBP, LSS, MVD, SC5D, DHCR7, FDPS, HMGCR, GGPS1, HMGCS1
Column: Data_Sheet_1.docx-0-PROBE; Data_Sheet_1.docx-1-PROBE
Caption: (Figure 1A) we performed a microarray analysis of the samples followed by pathway analysis (**Supplementary Table S1**)  Click here for additional data file

Genes (17): HSD17B7, TM7SF2, HMGCR, LSS, FDPS, FDFT1, LBR, MVK, SQLE, IDI1, EBP, MSMO1, DHCR24, CYP51A1, HMGCS1, NSDHL, GGPS1
Column: Data_Sheet_1.docx-2-PROBE
Caption: (Figure 1A) we performed a microarray analysis of the samples followed by pathway analysis (**Supplementary Table S1**)  Click here for additional data file

Genes (14): HMGCR, HMGCS1, FDFT1, DHCR24, LDLR, NSDHL, LSS, TM7SF2, ACAT1, FDPS, ACSS2, SQLE, ACAT2, MVK
Column: Data_Sheet_1.docx-3-PROBE
Caption: (Figure 1A) we performed a microarray analysis of the samples followed by pathway analysis (**Supplementary Table S1**)  Click here for additional data file

Paper: PMC7554540
